Paper: PMC8600263
Gene lists read by software from the paper's tables and supplementary files (Rummagene). Names were converted to human gene symbols, whatever the organism studied; row order is not kept.

Column: Table6.XLS-G2_vs_G1_Sig_high-Table_S6_The_difference_between_G2_and_G1_subgroup_at_gene_mutation_level
Caption: Click here for additional data file
Genes (37): ERGIC3, MAGEH1, UXS1, MCAM, DCLK1, KRAS, OR1J2, ASH1L, EPHA5, MOGAT3, BTBD10, MYO1F, PBX1, LHX6, ZNF835, IFI35, SELPLG, GZMB, JHY, PCDHGC3, B4GALNT3, AKR1B10, OR13A1, RIDA, RNF19B, LOXL4, MINDY1, TEAD2, HOMEZ, MRPL19, NARF, OR5P3, SEMG1, WNT10B, GDF5, EEF1A1, WIPI2
